Gene lists read by software from the paper's tables and supplementary files (Rummagene). Names were converted to human gene symbols, whatever the organism studied; row order is not kept.

Genes (5): CD274 HLA-C KLRK1 PTEN PTPN11
Column: cells-10-02740.nxml--Target
Caption: from immune surveillance [50,51]. Several effects, i.e., mechanisms link EVs and the immune system (**Table 2**)  The effect of tumor-derived EVs in immune systemsCD8(+) effector T cellsCD4+ T cellsPTENMHCPD-L1PTPN11M1 and M2 macrophagesNKG2D

Paper: PMC8535053
